Paper: PMC9580435
Source: Rummagene, which extracts columns of genes from supplementary tables. Genes are given as human symbols even where the study used another organism, and not in the table's order.

Column: 41586_2022_5349_MOESM3_ESM.xlsx-S2-Unnamed_1; 41586_2022_5349_MOESM3_ESM.xlsx-S3-Supplementary_Table_S3_hg18_positions_targeted_in_Exon_captures
Caption: historical records to before, during and after the Black Death (Fig. 1, Supplementary Table **1 and**)  Supplementary Table 1 (Individuals sampled for ancient DNA analysis), Table 2 (Loci used for Exon, GWAS and neutral bait design), Table 3 (hg18 positions targeted in Exon captures), Table 4 (Highly differentiated variants), Table 5 (Estimates of selection coefficients), Table 6 (Changes in gene expression following Y. pestis stimulation), Table 7 (Cytokine results), Table 8 (Cytokine data), Table 9 (Colony-forming unit data) and Table 10 (Interaction effects between ERAP2 genotype and Y. pestis stimulation)
Genes (321): PPP5C IL18RAP MAP4K4 TNFRSF11A EDA2R PPP3R1 BRAF CASP8 CD59 IL21 IL7 NLRP3 NFATC1 SLC40A1 RAP1A IFNGR2 TNFRSF12A IL13RA1 ACKR3 GDF5 IL24 GRB2 TNFRSF9 STK4 NFATC2 CRKL IL1R2 TNFSF4 NFKBIA PRKCA TNFSF10 CARD6 MAP3K5 SOS2 MAP3K4 MAP3K6 IL10RA MAP3K14 PLG PTPN6 TH PLAT SERPINE1 PDGFB DUSP1 BCL2L1 CSF1 MAPK1 BLNK MKNK1 CDC42 IL18 CNTF RELB CNTFR CARD11 MAP3K3 DUSP14 MAPK10 MAP2K4 IFNE PLAU PLA2G6 EDAR IL11 DUSP3 CXCL14 PRL ATM IRAK1 CASP7 HFE LEPR MET NOD1 DAXX IL2RB ECSIT TLR3 IL12A DUSP10 CXCL13 IL1R1 CHUK MAP4K3 GNA12 PDGFC CSF3R MAP4K1 CASP3 FADD RPS6KA2 IFNK MAP3K2 SH2B3 IL20 MAPK8IP3 TNFRSF14 CD19 STAT1 TGFBR1 KCNB2 JMJD7-PLA2G4B CYBRD1 LEP PRKAR1A MASP1 CCL20 IL1RAP PLA2G12B HSP90B1 TRAF6 MAPT NFATC3 IL6ST MAPKAPK5 CD55 FAS CXCL8 SERPINA5 TNFSF8 RPS6KA1 RELT CCL28 RAC2 RPS6KA5 MAP2K6 NR4A1 PRKACB NFAT5 LY96 CXCR5 VEGFA TNFRSF19 CFH NLRC4 IRAK2 RAP1B NF1 TNFSF15 DUSP16 KNG1 BTK MEF2C SERPINA1 CD40 VAV1 TICAM1 PROC IL23A TGFB1 MAP2K2 IL6R NFKBIB LBP NFKB1 SYK JUN CCL25 NGFR MAPK3 EPO SLC11A2 CARD9 PPP3CB TLR4 RAC1 BCL10 MAPK7 TNFRSF13B TPO MAPK8IP1 MRAS SERPINF2 IKBKE A2M MYD88 GHR PSTPIP1 CPB2 TLR5 SOS1 CARD18 CSF2RB IL25 LILRB3 NTRK1 FOS FASLG PPP3CC PRKAR2B CD22 TF IRF5 CARD8 TNFRSF21 TOLLIP PLEKHO2 IREB2 MEIS1 CDC25B NTF3 MAP2K3 STK3 CD27 LYN PLA2G4E MYC MAP3K1 KITLG TSLP THBD IL5RA IL12B MAPK8 MAPKAPK3 TLR2 DUSP22 TGFB2 MEFV CXCL2 VAV2 MASP2 CYCS CFD IL9R CD46 MAP2K1 PDGFRA MAP3K13 IL17B CTF1 RAF1 IKBKG MBL2 HSPA8 MPL NOD2 CD80 PLA2G3 TTYH1 RIPK2 CCL5 RPS6KA6 FTH1 TP53 IL2 NGF CD14 TNFSF11 AIFM1 SFXN1 TNFRSF11B CD86 TIRAP IL10RB TGFB3 PROS1 RRAS2 IL6 CCR4 TBK1 IRF7 IRAK3 CCR6 RIPK1 NFATC4 JUND TFPI IL15 PRKX IRAK4 MAP3K8 TRIP6 NLRP1 IL19 CD40LG CD81 TNFSF13B TLR9 MAP3K7 BCL2 CCR7 TICAM2 SERPING1 CASP9 IL12RB1 LTF SERPINC1 IL7R HCRTR2 TNFAIP3 PLA2G2C IL17RA PRKAR2A SPP1 PLA2G1B NFKB2 AMH PLAUR PTPRR IL17A CXCR3 DFFB TRAF3 VAV3 RPS6KA4 MAP2K5 PLA2G4A PTPN5 MAPK9 PLA2G2E TGFBR2 PPP3CA IL20RA IKBKB CXCL12 IFNW1 IL20RB TNFSF18 VEGFC
